Gene lists read by software from the paper's tables and supplementary files (Rummagene). Names were converted to human gene symbols, whatever the organism studied; row order is not kept.

Genes (1199): AACS, AASDHPPT, ABCA13, ABCC3, ABHD13, ABHD8, ABRAXAS1, ACBD5, ACOXL, ACTR6, ADH5, ADISSP, ADORA2B, ADPRM, AEBP2, AFMID, AGGF1, AIF1, AIMP1, AK4, AKAP5, AKAP9, AKIRIN1, AKR1C3, ALDH1L2, AMD1, AMZ2, ANKRA2, ANKRD12, ANKRD33B, ANKRD49, ANLN, ANO7, ANTXRL, ANXA1, ANXA2R, AP1AR, AP1S2, AP5M1, APC, APP, ARAP2, ARF6, ARFGEF3, ARGLU1, ARHGAP15, ARHGAP23, ARHGAP33, ARHGEF39, ARID4A, ARID4B, ARL13B, ARL14EP, ARL17A, ARL5B, ARL6, ARL6IP1, ARLN, ARNT2, ARPP19, ARRDC3, ASF1A, ASNSD1, ASTE1, ATAD1, ATF2, ATG12, ATG5, ATL2, ATM, ATP2C2, ATP5F1C, ATP5F1E, ATP5IF1, ATP5MG, ATP5MJ, ATP5MK, ATP5PB, ATP5PF, ATP6V1G1, ATP8B4, ATRX, ATXN7L3B, AURKB, AZU1, B2M, B3GALT2, BAG5, BATF3, BBS10, BBS7, BCL2L15, BCL2L2, BCLAF1, BET1, BHLHA15, BIRC2, BLOC1S2, BLZF1, BMAL2, BMI1, BMP6, BORCS5, BORCS7, BPI, BRWD1, BTBD1, BUB1, BUB1B, BZW1, C11orf58, C12orf57, C15orf61, C19orf53, C21orf91, C2orf69, C3orf38, C4BPA, CACNA1D, CACYBP, CALM2, CAMLG, CAMP, CAPN3, CAPZA1, CAPZA2, CARNMT1, CASP3, CASP8, CASP8AP2, CATSPERE, CAV1, CAVIN3, CBLL1, CBX3, CCDC154, CCDC186, CCDC59, CCDC82, CCDC89, CCDC9B, CCL4, CCL4L2, CCNB2, CCNH, CCNT1, CCNT2, CCSER2, CCT2, CD177, CD24, CD3D, CD47, CD48, CD52, CD69, CDC25A, CDC37L1, CDC40, CDC42EP2, CDC42SE2, CDC45, CDC5L, CDC6, CDC73, CDCA2, CDCA3, CDCA5, CDKN1B, CDKN2AIP, CDR2L, CDT1, CEACAM6, CEACAM8, CEBPE, CEBPZ, CENPA, CENPQ, CEP290, CEP57, CES4A, CGGBP1, CHAC1, CHAF1A, CHD1, CHIT1, CHML, CHORDC1, CHPF, CHRAC1, CHST8, CHTOP, CHURC1, CIAO2A, CISD1, CIT, CITED4, CKAP2L, CLCN6, CLCN7, CLDND1, CLEC2B, CLEC2L, CLEC5A, CLK1, CLPTM1L, CLSPN, CLTCL1, CLU, CMPK1, CMTM2, CMTR2, CNOT6L, CNOT7, CNTNAP3B, COA5, COL17A1, COLGALT2, COMMD2, COMMD3, COMMD6, COMMD8, COPS2, COPS4, COPS9, COQ10B, COX20, COX4I1, COX7A2, COX7B, COX7C, COXFA4, CPT1A, CRACD, CRACR2B, CRBN, CREB1, CRISP2, CRISP3, CRNKL1, CROT, CRYZ, CSNK1G3, CSTA, CSTF2T, CTDSPL2, CTNNBIP1, CTNS, CTSA, CTSG, CUL3, CUL4B, CWC15, CWC22, CXCL8, CYFIP1, CYP2R1, DCC, DCPH1, DDX20, DDX3X, DDX5, DDX50, DDX6, DEFA3, DEFA4, DEK, DENND5B, DENR, DERL3, DESI1, DLL4, DMAC1, DNAH10, DNAH7, DNAJA1, DNAJA2, DNAJB1, DNAJB14, DNAJB5, DNAJC8, DNM1, DNMT3B, DNTTIP2, DOC2B, DOCK1, DORIP1, DOT1L, DPH3, DPM1, DPY30, DRC2, DRC4, DRICH1, DTL, DYNLT3, DYNLT4, DYNLT5, DZIP1L, E2F1, E2F7, E2F8, EAPP, ECHDC1, EDEM1, EEF1A1, EEF1B2, EEF1D, EFCAB7, EGF, EIF2A, EIF2AK4, EIF3E, EIF4A2, EIF5, EIF5A2, ELANE, ELL2, ELMOD2, EMC2, EME2, ENSA, ENTPD7, EPC1, EPC2, EPM2AIP1, ERCC6L2, ERG, ERGIC2, ERH, ERO1B, ESCO1, ESPL1, ESR1, ETAA1, ETFRF1, ETNK1, EVI2A, EVI5L, EXO1, EXOC8, F13A1, FAM13B, FAM151B, FAM229B, FAM43A, FAM76B, FAU, FBXL3, FBXO28, FBXO3, FBXO48, FBXO8, FCF1, FGFR1OP2, FIP1L1, FKBP3, FNTA, FOSB, FOXK2, FOXM1, FRG1, FRS2, FSTL3, FXR1, FYTTD1, GABBR1, GABPA, GABPB1, GADD45G, GALNT1, GAS6, GASK1B, GCC2, GGH, GGPS1, GIMAP2, GIMAP7, GIN1, GINS1, GLDC, GLIPR1, GLS, GMFB, GMFG, GNPDA2, GOLGA4, GOPC, GPAA1, GPATCH11, GPBP1, GPER1, GPI, GPR171, GPR18, GPR183, GPR65, GPR84, GPRC5D, GSKIP, GTF2B, GTF2E1, GTF3A, GTPBP10, GTPBP8, GTSE1, GUSB, GYS1, GZMA, GZMK, H1-5, H2AC11, H2AC12, H2AC13, H2AC14, H2BC10, H2BC11, H2BC12, H2BC13, H2BC14, H2BC15, H2BC17, H2BC7, H2BC8, H2BC9, H3C10, H3C12, H3C7, H3C8, HASPIN, HAT1, HAUS3, HBP1, HENMT1, HEXIM1, HID1, HIGD1A, HINT1, HJURP, HMGB1, HMGB3, HNRNPC, HNRNPH2, HOMER3, HP, HSBP1, HSP90AA1, HSPA14, HSPA4L, HSPA8, HSPG2, HSPH1, HTRA3, HYLS1, IDI1, IER3IP1, IFFO1, IFT70A, IGBP1, IGF1, IGSF6, IKZF4, IKZF5, IMPA1, INAVA, ING3, INHBA, INIP, IPMK, IQGAP3, IRF4, ITGA2B, ITGA8, ITGA9, ITGB3, ITGB5, ITM2A, ITM2C, JADE1, JCHAIN, KAZALD1, KBTBD3, KCNIP2, KCNN3, KDELR1, KGD4, KIAA1143, KIAA1586, KIF11, KIF13B, KIF18B, KIF20A, KIF20B, KIFC1, KLHDC8B, KLHL14, KLHL28, KLHL6, KLHL9, KLRB1, KLRF1, KPNA4, KPNA5, KRCC1, LAMC1, LAMTOR3, LARP1, LARP7, LCN2, LCORL, LEPROTL1, LIG4, LIN7C, LMBRD1, LMBRD2, LOC102724971, LOXL3, LPAR6, LRIF1, LRMDA, LRP8, LRRIQ3, LRTM3, LSM3, LSM8, LTF, LTN1, LXN, LYAR, LYRM2, LYSMD3, MAFG, MAGOH, MAOB, MAP9, MATK, MBIP, MCM10, MCM2, MEAK7, MED30, MED31, MED4, MED7, METTL14, METTL18, METTL25, MGLL, MGST1, MIB1, MICU2, MIER1, MIER2, MINDY3, MIS12, MITF, MIXL1, MKI67, MLF1, MLLT11, MLNR, MLYCD, MMP8, MOAP1, MOB4, MOCS1, MOCS2, MORC3, MORF4L1, MPC1, MPO, MRFAP1L1, MROH1, MRPL1, MRPL13, MRPL3, MRPL32, MRPL47, MRPL50, MRPS18C, MS4A3, MSANTD4, MSS51, MTERF1, MTHFR, MTNAP1, MTRF1L, MTSS2, MYB, MYBL1, MYBL2, MYCBP, MYDGF, MYL12B, MYL6, MYL9, MYNN, MYO15B, MYSM1, MZB1, MZT1, NAB1, NAGLU, NAPG, NCAPG2, NCAPH, NDUFA2, NDUFA5, NDUFA6, NDUFAF4, NDUFB2, NDUFB3, NDUFB6, NEB, NEK7, NFYB, NKAPD1, NMD3, NOCT, NOMO2, NR3C1, NR4A2, NSA2, NT5DC2, NUDCD1, NUDT21, NUFIP2, NUTM2D, NXT2, OBI1, OCIAD1, OCRL, ODF2L, ODR4, OLFM4, OLR1, OR6N1, ORC1, ORC4, P2RX1, P2RX4, PAGE2B, PAIP2, PAPOLA, PAXX, PCMTD1, PCNP, PCOLCE2, PCSK9, PCYT1B, PDCD10, PDCD4, PDCL, PDIA5, PDRG1, PDS5B, PDZD4, PEX12, PEX2, PFDN4, PFDN5, PGBD2, PHACTR3, PHAX, PHETA2, PHF3, PHF5A, PHLDB2, PIBF1, PIF1, PIGA, PIGK, PIK3C3, PIK3CA, PIK3R1, PIMREG, PIWIL4, PKM, PKMYT1, PKN2, PLA2G15, PLAU, PLCD3, PLD1, PLK1, PLPP3, PLPPR3, PLRG1, PLTP, PMPCB, PNISR, PNKD, PNPLA8, PNRC2, POC5, POLQ, POLR1F, POLR2B, POLR2K, POPDC1, POT1, POU2AF1, PPID, PPIG, PPIL4, PPIP5K2, PPM1B, PPP1CB, PPP1R15A, PPP1R2, PPP1R8, PPP2CA, PPP2R2A, PPP2R3C, PPP2R5C, PPP2R5E, PPP4R2, PPP4R3A, PPP4R3B, PRC1, PRELID3B, PRKACB, PRPF38A, PRPF38B, PRPF40A, PRR11, PRRT4, PRTN3, PSIP1, PSMA4, PSMB1, PSMC6, PTAR1, PTGES3, PTGFRN, PTGR1, PTGS2, PTH2R, PTK6, PTPN4, PTPRC, PTRHD1, PTX3, PUM2, PURB, PUS7L, PYCR1, PYURF, RAB13, RAB22A, RAB39B, RAB8B, RABGAP1L, RAD21, RAD54L, RANBP6, RAP1A, RAPGEF4, RAPGEF5, RB1CC1, RBAK, RBM12, RBM12B, RBM18, RBM27, RBM39, RBM48, RBM7, RBM8A, RBMXL1, RCN2, RECQL, RECQL4, RESF1, REST, RETN, REXO5, RGMA, RGS1, RGS17, RGS18, RHOBTB1, RICTOR, RIOK2, RLF, RLIG1, RLIM, RMND5B, RNASE3, RNF138, RNF139, RNF168, RNF2, RNF208, RNF215, RNF6, RO60, RPA2, RPA3, RPAP2, RPAP3, RPF1, RPGR, RPL10, RPL11, RPL12, RPL13A, RPL14, RPL15, RPL21, RPL22L1, RPL23, RPL24, RPL26L1, RPL27, RPL27A, RPL29, RPL3, RPL30, RPL31, RPL32, RPL34, RPL35, RPL35A, RPL36AL, RPL37, RPL39, RPL4, RPL41, RPL5, RPL6, RPL7, RPL8, RPL9, RPS11, RPS12, RPS13, RPS14, RPS16, RPS17, RPS18, RPS20, RPS21, RPS23, RPS24, RPS25, RPS27, RPS27A, RPS29, RPS3, RPS3A, RPS5, RPS6, RPS7, RPS8, RPS9, RPSA, RRBP1, RREB1, RRM2, RSF1, RSKR, RSL1D1, RSL24D1, RSRC2, RTRAF, RUSC2, RWDD1, RWDD4, SACM1L, SACS, SAMD9, SAMTOR, SAP18, SAR1A, SARAF, SATB2, SCAF11, SCAMP1, SCN1B, SCOC, SDC1, SELENOK, SELENON, SELP, SEMA6A, SENP5, SENP6, SENP7, SEPTIN5, SEPTIN7, SERINC1, SERINC2, SERPINB10, SET, SETMAR, SF3B1, SF3B6, SFR1, SGSH, SH2D1A, SH2D1B, SH3TC2, SHANK3, SHCBP1, SHLD2, SHLD3, SHROOM4, SIAE, SIGLEC15, SIKE1, SIL1, SIRT1, SKA1, SKIL, SLC15A2, SLC16A14, SLC1A4, SLC28A3, SLC2A5, SLC30A9, SLC35A1, SLC39A11, SLC43A3, SLC44A1, SLC6A12, SLCO2B1, SLCO5A1, SLF1, SLK, SLTM, SLU7, SLX4, SMARCA5, SMC3, SMC5, SMIM30, SMNDC1, SMTN, SMU1, SMURF2, SNRNP48, SNRPD2, SNRPE, SNRPF, SNRPG, SNX16, SNX21, SNX6, SOCS4, SOS1, SPAG4, SPAG5, SPAG7, SPAST, SPATS2, SPC24, SPC25, SPINT2, SPOCD1, SPRTN, SRCIN1, SREBF2, SREK1IP1, SRP14, SRP9, SRSF3, SS18L2, STAB2, STAG1, STAG2, STK17A, STOX2, STX1B, STYX, SUB1, SUCNR1, SUCO, SUMO1, SUMO2, SUOX, SUZ12, SWT1, SYNE3, SYTL2, SZT2, TAF1D, TAF7, TAGAP, TARM1, TAX1BP1, TBC1D13, TBC1D15, TBC1D23, TBCC, TBL2, TCN1, TENT4B, TFAM, TFF3, TGDS, THAP1, THAP12, THAP5, THAP6, THAP9, THUMPD1, TIAL1, TICRR, TIGD1, TIGD7, TIMM8B, TIPARP, TK1, TKFC, TM2D3, TM7SF3, TM9SF3, TMA7, TMCO1, TMED5, TMED7, TMEM106B, TMEM126A, TMEM126B, TMEM144, TMEM170A, TMEM38A, TMEM52B, TMEM59, TMEM92, TMF1, TMT1B, TMTC3, TMX3, TNFRSF13B, TNNT1, TNS3, TOMM20, TOMM7, TOP2A, TOP2B, TOPORS, TOR4A, TP73, TPCN2, TPP1, TPR, TPRKB, TPT1, TPX2, TRA2A, TRAPPC6B, TRAT1, TRIM13, TRIM23, TRIM52, TRIM59, TRIM66, TRIM7, TRIP11, TRIP13, TRIR, TRMT10C, TRPV4, TSHR, TSLIG2, TSNAX, TSPYL1, TTC14, TTC33, TTC7B, TUBE1, TUBG1, TUG1, TUSC1, TVP23B, TWF1, TXNDC11, TXNDC12, TXNDC5, TXNDC9, TYMS, TYW3, TZMP1, UBE2W, UBL3, UBL5, UBLCP1, UCHL1, UCHL5, UFM1, UHMK1, UHRF1, UPB1, UPF2, UQCRB, UQCRQ, USP1, USP15, USP16, UTP23, VAT1, VBP1, VCPIP1, VIRMA, VRK1, WAPL, WASHC5, WASL, WDR48, WDR53, WDR62, WDR89, WNT5B, WTAP, XCL2, XRCC5, XRRA1, XXYLT1, YAE1, YPEL5, YTHDC1, ZBED5, ZBED8, ZBED8L, ZBTB1, ZBTB11, ZBTB2, ZBTB21, ZBTB33, ZBTB35, ZBTB41, ZBTB6, ZC3H12C, ZC3H13, ZC3H15, ZCCHC10, ZCRB1, ZDHHC9, ZFAND6, ZFP3, ZFR, ZFX, ZHX1, ZMYM1, ZMYM5, ZNF12, ZNF14, ZNF148, ZNF181, ZNF200, ZNF215, ZNF22, ZNF24, ZNF260, ZNF268, ZNF277, ZNF292, ZNF32, ZNF322, ZNF33A, ZNF350, ZNF354C, ZNF417, ZNF420, ZNF432, ZNF473, ZNF480, ZNF484, ZNF518A, ZNF518B, ZNF582, ZNF583, ZNF597, ZNF615, ZNF638, ZNF644, ZNF654, ZNF701, ZNF708, ZNF721, ZNF765, ZNF776, ZNF784, ZNF791, ZNF80, ZNF800, ZNF808, ZNF813, ZNF816, ZNF830, ZNF836, ZNF845, ZNF91, ZNF92, ZRANB2, ZSCAN12, ZSCAN32
Column: 41598_2022_15547_MOESM2_ESM.xlsx-Genes_Treatment_Corrected-gene
Caption: 1547 genes were SDE between moderate (n = **2**)  Supplementary Information 2

Genes (410): ABCA13, ABHD13, ACTR6, AFTPH, AKAP5, AKIRIN1, ALAS1, AMD1, AMPD3, ANKRD33B, ANKRD49, ANLN, ANO10, ANTXRL, APC, ARF6, ARFGEF3, ARL13B, ARL5B, ARL6IP1, ARMH1, ARNT2, ARPP19, ARRDC3, ASNSD1, ATG12, ATP2C2, ATP8B4, AZU1, B2M, BATF3, BCCIP, BCL2L15, BCLAF1, BET1, BLOC1S2, BMI1, BPI, BTNL8, C21orf91, C3orf38, C4BPA, C5orf15, CACNA1D, CAMP, CAPN13, CAPZA2, CARD19, CATSPERE, CBLL1, CC2D2B, CCDC117, CCDC186, CCDC59, CCDC9B, CD177, CD24, CD69, CDC37L1, CDC5L, CEACAM6, CEACAM8, CEBPE, CEP20, CES4A, CHIT1, CHORDC1, CITED4, CLEC5A, CLTCL1, CLU, CMKLR1, CNOT7, COL17A1, COMMD8, COPS2, COQ10B, CORO2A, COX7A2, COX7C, CPNE2, CRACR2B, CRISP3, CRNKL1, CSTF2T, CTSG, CTSS, CWC22, DACH1, DCST1, DDX3X, DEFA4, DEK, DENR, DHRS1, DNAH10, DNAJA1, DNAJB14, DNAJB4, DNHD1, DOC2B, DPH3, DPM1, DRICH1, DYNLT3, DYNLT5, DZIP1L, EGF, EIF4A2, ELANE, ERG, ERP27, ESPL1, ETAA1, ETNK1, EXOC8, FAM13A, FAM151B, FAM76B, FAM91A1, FBN1, FGF13, FGFR1OP2, FGL2, FSCN2, FSTL3, FXR1, FYTTD1, FZD9, GABPA, GALNT14, GIN1, GPBP1, GPR65, GPR84, GTF2E1, GTF3A, GTPBP8, HAT1, HJURP, HNRNPH2, HP, HSBP1, HSF2BP, HSP90AA1, HSPA4L, HSPA8, HSPG2, HSPH1, HTRA3, IGSF6, INAVA, ING3, INHBA, IQGAP3, ITGA2B, ITGA8, ITGA9, ITGB5, KBTBD2, KBTBD8, KIF20A, KIF20B, KLHL28, KRT23, LAMTOR3, LARP7, LCN2, LIG4, LIN7C, LMBRD1, LOC102724200, LRIF1, LRMDA, LTF, LYRM2, LYSMD3, MED12L, MED31, MED4, METAP2, METTL14, METTL25, MFSD6L, MGLL, MICU2, MIER1, MLNR, MMP8, MOB4, MORC3, MPC1, MPO, MRFAP1L1, MRPL50, MS4A3, MSANTD4, MSRB3, MYB, MYL9, MYNN, MYO15B, NAA50, NAB1, NDUFA5, NDUFB2, NDUFB3, NEK7, NPIPB12, NR4A1, NRBF2, NT5DC2, OLFM4, OLR1, OR6N1, OVGP1, P3H3, PAIP2, PAPOLA, PARD6A, PCMTD1, PCNP, PCOLCE2, PCYT1B, PDCD10, PDRG1, PFDN5, PGBD2, PGLYRP1, PHACTR3, PHAX, PIK3R6, PIWIL4, PJA2, PKN2, PLAU, PLCD3, PLD1, PLEKHF2, PLPPR3, PNPLA8, PNRC2, POC5, POLR2K, PPIG, PPP1R15A, PPP2CA, PPP4R2, PPP4R3B, PRELID3B, PRRT4, PRTN3, PSMA4, PTGES3, PTGR1, PTH2R, PTPN2, PTX3, RAB39B, RAB44, RAB8B, RABGAP1L, RAD21, RANBP6, RB1CC1, RBM18, RBM48, RECQL, RESF1, RETN, RGS17, RGS2, RMND5B, RNASE3, RNF139, RNF6, RPF1, RPL21, RPL23, RPL31, RPL34, RPL39, RPL41, RPL7, RPL9, RPS17, RPS24, RPS3A, RPS6KA2, RPS7, RRAGD, RRM2B, RSL24D1, RSRC2, SAMD9, SAP18, SAR1A, SARAF, SCN1B, SCOC, SEMA6A, SEPTIN5, SEPTIN7, SERINC1, SERPINB10, SF3B6, SFRP1, SGSH, SH3TC2, SHOC2, SHROOM4, SIKE1, SIRT1, SKIL, SLC16A14, SLC24A3, SLC28A3, SLC2A5, SLC47A1, SLC51A, SLCO5A1, SLU7, SMARCA5, SMIM15, SMIM30, SMNDC1, SNX10, SNX16, SOCS4, SP3, SRCIN1, SRSF3, STAB2, STAG2, STOX2, STX1B, SUCNR1, SUMO1, SUSD3, SUZ12, SYNE3, TACSTD2, TARM1, TAX1BP1, TBC1D23, TBK1, TCN1, TESMIN, TFF3, THAP1, THAP5, THAP9, TICRR, TM2D3, TMCO1, TMED5, TMED7, TMEM144, TMEM167B, TMEM38A, TMEM52B, TMEM59, TMF1, TOPORS, TP73, TRA2A, TRMT10C, TSLIG2, TSNAX, TTC7B, TTF1, TWF1, TXNDC9, UBE2B, UBE2D3, UBLCP1, UFM1, UPF2, UQCRB, USP1, VAT1, VEGFA, WAPL, YPEL5, YTHDC1, ZBTB11, ZBTB21, ZBTB33, ZBTB35, ZBTB6, ZC3H12C, ZC3H15, ZCCHC10, ZDHHC19, ZHX1, ZNF148, ZNF200, ZNF225, ZNF322, ZNF473, ZNF582, ZNF597, ZNF615, ZNF644, ZNF654, ZNF790, ZNF791, ZNF830, ZNF845, ZNF92
Column: 41598_2022_15547_MOESM2_ESM.xlsx-Genes_Cell_Corrected-Unnamed_0
Caption: 1547 genes were SDE between moderate (n = **2**)  Supplementary Information 2

Genes (409): ABCA13, ABHD13, ACTR6, AFTPH, AKAP5, AKIRIN1, ALAS1, AMD1, AMPD3, ANKRD33B, ANKRD49, ANLN, ANO10, ANTXRL, APC, ARF6, ARFGEF3, ARL13B, ARL5B, ARL6IP1, ARMH1, ARNT2, ARPP19, ARRDC3, ASNSD1, ATG12, ATP2C2, ATP8B4, AZU1, B2M, BATF3, BCCIP, BCL2L15, BCLAF1, BET1, BLOC1S2, BMI1, BPI, BTNL8, C21orf91, C3orf38, C4BPA, C5orf15, CACNA1D, CAMP, CAPN13, CAPZA2, CARD19, CATSPERE, CBLL1, CC2D2B, CCDC117, CCDC186, CCDC59, CCDC9B, CD177, CD24, CD69, CDC37L1, CDC5L, CEACAM6, CEACAM8, CEBPE, CEP20, CES4A, CHIT1, CHORDC1, CITED4, CLEC5A, CLTCL1, CLU, CMKLR1, CNOT7, COL17A1, COMMD8, COPS2, COQ10B, CORO2A, COX7A2, COX7C, CPNE2, CRACR2B, CRISP3, CRNKL1, CSTF2T, CTSG, CTSS, CWC22, DACH1, DCST1, DDX3X, DEFA4, DEK, DENR, DHRS1, DNAH10, DNAJA1, DNAJB14, DNAJB4, DNHD1, DOC2B, DPH3, DPM1, DRICH1, DYNLT3, DYNLT5, DZIP1L, EGF, EIF4A2, ELANE, ERG, ERP27, ESPL1, ETAA1, ETNK1, EXOC8, FAM13A, FAM151B, FAM76B, FAM91A1, FBN1, FGF13, FGFR1OP2, FGL2, FSCN2, FSTL3, FXR1, FYTTD1, FZD9, GABPA, GALNT14, GIN1, GPBP1, GPR65, GPR84, GTF2E1, GTF3A, GTPBP8, HAT1, HJURP, HNRNPH2, HP, HSBP1, HSF2BP, HSP90AA1, HSPA4L, HSPA8, HSPG2, HSPH1, HTRA3, IGSF6, INAVA, ING3, INHBA, IQGAP3, ITGA2B, ITGA8, ITGA9, ITGB5, KBTBD2, KBTBD8, KIF20A, KIF20B, KLHL28, KRT23, LAMTOR3, LARP7, LCN2, LIG4, LIN7C, LMBRD1, LRIF1, LRMDA, LTF, LYRM2, LYSMD3, MED12L, MED31, MED4, METAP2, METTL14, METTL25, MFSD6L, MGLL, MICU2, MIER1, MLNR, MMP8, MOB4, MORC3, MPC1, MPO, MRFAP1L1, MRPL50, MS4A3, MSANTD4, MSRB3, MYB, MYL9, MYNN, MYO15B, NAA50, NAB1, NDUFA5, NDUFB2, NDUFB3, NEK7, NPIPB12, NR4A1, NRBF2, NT5DC2, OLFM4, OLR1, OR6N1, OVGP1, P3H3, PAIP2, PAPOLA, PARD6A, PCMTD1, PCNP, PCOLCE2, PCYT1B, PDCD10, PDRG1, PFDN5, PGBD2, PGLYRP1, PHACTR3, PHAX, PIK3R6, PIWIL4, PJA2, PKN2, PLAU, PLCD3, PLD1, PLEKHF2, PLPPR3, PNPLA8, PNRC2, POC5, POLR2K, PPIG, PPP1R15A, PPP2CA, PPP4R2, PPP4R3B, PRELID3B, PRRT4, PRTN3, PSMA4, PTGES3, PTGR1, PTH2R, PTPN2, PTX3, RAB39B, RAB44, RAB8B, RABGAP1L, RAD21, RANBP6, RB1CC1, RBM18, RBM48, RECQL, RESF1, RETN, RGS17, RGS2, RMND5B, RNASE3, RNF139, RNF6, RPF1, RPL21, RPL23, RPL31, RPL34, RPL39, RPL41, RPL7, RPL9, RPS17, RPS24, RPS3A, RPS6KA2, RPS7, RRAGD, RRM2B, RSL24D1, RSRC2, SAMD9, SAP18, SAR1A, SARAF, SCN1B, SCOC, SEMA6A, SEPTIN5, SEPTIN7, SERINC1, SERPINB10, SF3B6, SFRP1, SGSH, SH3TC2, SHOC2, SHROOM4, SIKE1, SIRT1, SKIL, SLC16A14, SLC24A3, SLC28A3, SLC2A5, SLC47A1, SLC51A, SLCO5A1, SLU7, SMARCA5, SMIM15, SMIM30, SMNDC1, SNX10, SNX16, SOCS4, SP3, SRCIN1, SRSF3, STAB2, STAG2, STOX2, STX1B, SUCNR1, SUMO1, SUSD3, SUZ12, SYNE3, TACSTD2, TARM1, TAX1BP1, TBC1D23, TBK1, TCN1, TESMIN, TFF3, THAP1, THAP5, THAP9, TICRR, TM2D3, TMCO1, TMED5, TMED7, TMEM144, TMEM167B, TMEM38A, TMEM52B, TMEM59, TMF1, TOPORS, TP73, TRA2A, TRMT10C, TSLIG2, TSNAX, TTC7B, TTF1, TWF1, TXNDC9, UBE2B, UBE2D3, UBLCP1, UFM1, UPF2, UQCRB, USP1, VAT1, VEGFA, WAPL, YPEL5, YTHDC1, ZBTB11, ZBTB21, ZBTB33, ZBTB35, ZBTB6, ZC3H12C, ZC3H15, ZCCHC10, ZDHHC19, ZHX1, ZNF148, ZNF200, ZNF225, ZNF322, ZNF473, ZNF582, ZNF597, ZNF615, ZNF644, ZNF654, ZNF790, ZNF791, ZNF830, ZNF845, ZNF92
Column: 41598_2022_15547_MOESM2_ESM.xlsx-Genes_Cell_Corrected-gene
Caption: 1547 genes were SDE between moderate (n = **2**)  Supplementary Information 2

Paper: PMC9288817 (part 2 of 2)
